Source: Rummagene, which extracts columns of genes from supplementary tables. Genes are given as human symbols even where the study used another organism, and not in the table's order.

Genes (24): SMARCA4, GATA1, H1-4, YY1AP1, DUSP9, CD36, IKZF3, KDR, ETV6, RNF43, PRKAR1A, PC, MAP3K6, NOD1, STK11, MRE11, CKS1B, ALK, BRD4, TOP1, ABI1, FGF23, ATRX, KMT2A
Column: pas-46-729-s001.docx-0-Supplemental_Table_1

Genes (24): KMT2A, EXOSC6, ZMYM2, ROS1, NOTCH1, GATA2, BRIP1, CD58, ACTB, CPS1, H2AC6, AURKA, TCF3, BCL2, SUFU, KEAP1, MAP3K7, SMARCB1, PRKDC, IL7R, TP53, MSH2, FGF3, PCBP1
Column: pas-46-729-s001.docx-0-Supplemental_Table_1_1

Genes (24): AURKB, SUZ12, ADGRA2, EZH2, CREBBP, INHBA, PRSS8, BRSK1, BCL6, KIT, MAPK1, ZNF217, MSH3, EBF1, GATA3, MYC, PCLO, CD70, SMC1A, FGF4, RPTOR, H2AC11, NOTCH2, TP63
Column: pas-46-729-s001.docx-0-Supplemental_Table_1_2

Genes (24): PTCH1, RUNX1, MSH6, H2AC16, PDCD1, NPM1, NTRK1, SYK, SMC3, ZNF24, KLHL6, GID4, BTG1, CRKL, BCR, ECT2L, MCL1, CD79A, TRAF2, FGF6, INPP4B, AKT1, FAF1, AXIN1
Column: pas-46-729-s001.docx-0-Unnamed_3

Genes (24): RUNX1T1, GNA11, PTEN, FGFR1, CRLF2, EED, AKT2, MTOR, ZNF703, H2AC17, AMER1, MDM2, INPP5D, BRAF, PDGFRA, CD79B, BTG2, AXL, TAF1, NRAS, SMO, TRAF3, KMT2A, PDCD11
Column: pas-46-729-s001.docx-0-Unnamed_4

Genes (23): SOCS1, EGFR, AKT3, CSF1R, NSD1, S1PR2, IRF1, TRAF5, KMT2C, BTK, FGFR2, PTPN11, GNA12, MDM4, CCND1, CDC73, PDGFRB, PDCD1LG2, B2M, TENT5C, ZRSR2, TBL1XR1, MUTYH
Column: pas-46-729-s001.docx-0-Unnamed_5

Genes (24): NSD2, BTLA, H2BC11, BAP1, ALK, FGFR3, FANCA, KRAS, GNA13, ELP2, TCF3, CDH1, TSC1, PTPN2, CSF3R, RAF1, SOCS2, MED12, IRF4, SDHA, PDGFRA, CRLF2, ZNF24, MYC
Column: pas-46-729-s001.docx-0-Unnamed_6

Genes (22): SDHB, PDGFRB, PTPN6, CDK12, IRF8, SOCS3, TCL1A, FGFR4, LEF1, EGFR, EMSY, CTCF, NT5C2, MEF2B, GNAQ, BARD1, RARA, FANCC, TSC2, MYCL, AMER1, H2BC12
Column: pas-46-729-s001.docx-0-Unnamed_7

Genes (23): PTPRO, SDHC, H2BC17, FHIT, IRS2, MYCL, CDK4, PDK1, LMO1, EP300, APC, SOX10, GNAS, TUSC3, MEF2C, BCL10, NTRK1, CTNNA1, EPOR, FANCD2, GID4, RET, TCL1A
Column: pas-46-729-s001.docx-0-Unnamed_8

Genes (23): BCL11B, NTRK2, TYK2, ETV1, CD274, RAD21, FANCE, CDK6, H3C2, APH1A, FLCN, JAK1, SDHD, EPHA3, CTNNB1, ADGRA2, TET2, ROS1, MYCN, CAD, SOX2, LRP1B, MEN1
Column: pas-46-729-s001.docx-0-Unnamed_9

Genes (23): FLT1, MET, ETV4, SERP2, JAK2, HNF1A, ARHGAP26, CDK8, RAD50, TGFBR2, BCL2, NTRK3, TMPRSS2, MYD88, SPEN, U2AF1, PDCD1LG2, LRRK2, EPHA5, FANCF, CARD11, CUX1, AR
Column: pas-46-729-s001.docx-0-Unnamed_10

Genes (23): SPOP, CDKN1B, SETBP1, FLT3, ETV5, CXCR4, MYO18A, HRAS, BCL2L2, GRIN2A, PHF6, CBFB, MIB1, MAF, RAD51, JAK3, TLL2, FANCG, TRG, EPHA7, ARAF, NUP93, U2AF2
Column: pas-46-729-s001.docx-0-Unnamed_11

Genes (22): ETV6, BCL6, NUP98, KAT6A, SETD2, FANCL, PIK3CA, CDC50A, GSK3B, CBL, SRC, ARFRP1, RAF1, CDKN2A, VHL, EPHB1, JARID2, FLT4, MITF, DAXX, HSP90AA1, MAFB
Column: pas-46-729-s001.docx-0-Unnamed_12

Genes (21): NCOR2, FLYWCH1, JUN, EWSR1, DDR2, PIK3CG, ERBB2, MAGED1, WDR90, BCOR, SRSF2, CDKN2B, FAS, ARHGAP26, GTSE1, SF3B1, CCND1, P2RY8, MKI67, RARA, CILK1
Column: pas-46-729-s001.docx-0-Unnamed_13

Genes (21): BCORL1, SGK1, FBXO11, CDKN2C, DDX3X, CCND2, MALT1, KAT6A, FOXL2, ERBB3, FGFR2, RASGEF1A, PIK3R1, ID3, ARID1A, STAG2, NSD2, MLH1, HDAC1, NCSTN, PAG1
Column: pas-46-729-s001.docx-0-Unnamed_14

Genes (22): TNFAIP3, BIRC3, HDAC4, FBXO31, KMT2A, CCN6, NF1, STAT3, PIK3R2, RB1, PAK3, ARID2, DNM2, IGH, FOXO1, ERBB4, CCND3, INPP5D, IDH1, CEBPA, MAP2K1, KDM2B
Column: pas-46-729-s001.docx-0-Unnamed_15

Genes (22): RELN, NF2, STAT4, FBXW7, FOXO3, KDM4C, CCNE1, ASMTL, BLM, ERG, PTPN6, IGK, PALB2, TNFRSF11A, PIM1, CHEK1, HDAC7, MAP2K2, KMT2C, IDH2, WT1, DNMT3A
Column: pas-46-729-s001.docx-0-Unnamed_16

Genes (22): TNFRSF14, ESR1, DOT1L, STAT5A, NSD2, BRAF, KDM5A, FGF10, AMER1, SMAD2, IKBKE, MAP2K4, RET, FOXP1, ASXL1, CHEK2, PASK, NFE2L2, IGL, POT1, CCT6B, HGF
Column: pas-46-729-s001.docx-0-Unnamed_17

Genes (22): RUNX1T1, MPL, PAX5, H1-2, XBP1, FRS2, BRCA1, RHOA, CD22, DTX1, FGF14, SMAD4, TNFRSF17, POU2AF1, KDM5C, MAP3K1, STAT5B, IKZF1, CIC, ATM, NFKBIA, JAK1
Column: pas-46-729-s001.docx-0-Unnamed_18

Genes (22): PBRM1, CIITA, GADD45B, ETS1, XPO1, KDM6A, RICTOR, FGF19, CD274, H1-3, STAT6, IKZF2, PRDM1, ATR, BRCA2, SMARCA1, NKX2-1, JAK2, FAS, MRE11, MAP3K14, DUSP2
Column: pas-46-729-s001.docx-0-Unnamed_19

Paper: PMC9093731
